Gene lists read by software from the paper's tables and supplementary files (Rummagene). Names were converted to human gene symbols, whatever the organism studied; row order is not kept.

Genes (11): ARID4A, ARID4B, KDM5A, RBBP9, RBBP8, RBBP5, RBBP6, RB1, RBBP4, E2F1, RBBP7
Column: main.nxml--Unnamed_0
Caption: to the retinoblastoma gene product. Most regulate transcription in one way or another. See **Table R3**  Human retinoblastoma binding proteins (RBBPs)RBBP1RBBP1L1RBBP2RBBP2-H1RBBP3RBBP4RBBP5RBBP6RBBP7RBBP8RBBP9RB1

Paper: PMC7158327
